Paper: PMC9204399
Gene lists read by software from the paper's tables and supplementary files (Rummagene). Names were converted to human gene symbols, whatever the organism studied; row order is not kept.

Column: jitc-2022-004797supp002.xlsx-SI_Table_1-SI_Table_1_496_candidate_genes_identified_in_Wilms_tumor
Genes (492): ABHD17B, ABI2, ACBD7, ACTL6A, ACVR2B, ADAMTS20, ADD2, AFF2, ALG10B, ALMS1, ANKLE1, ANKRD13B, ANP32E, ANTXR1, ARHGAP19, ARHGAP33, ARID1A, ARID2, ARK2C, ARL5B, ASPM, ASXL3, ATAD2, ATAD2B, ATAD5, ATAT1, ATF7IP, B4GALNT4, BACH2, BAHCC1, BCLAF1, BLM, BORA, BPTF, BRCA1, BRCA2, BRIP1, BTNL2, BUB1B, C3orf70, C3orf80, C4orf46, CACHD1, CACNG4, CALN1, CAND1, CASKIN1, CASP2, CASP8AP2, CBX2, CBX5, CCDC136, CCDC138, CCDC169, CCDC169-SOHLH2, CCDC177, CCDC18, CCDC77, CCDC88A, CCNF, CCNJ, CCSAP, CDC25A, CDC25C, CDC6, CDCA5, CDCA7, CDK2, CDK5R1, CDK5RAP2, CDK8, CENPE, CENPF, CENPH, CENPI, CENPL, CENPO, CENPP, CENPV, CEP170, CEP41, CEP72, CEP97, CHAF1A, CHAMP1, CHD7, CHML, CIP2A, CKAP2L, CKAP5, CLSPN, CMTM1, CNIH2, CNTRL, COL2A1, CPAP, DCAF12, DCHS1, DDIAS, DEK, DEPDC1B, DIAPH3, DNA2, DNAH14, DNMT1, DNMT3A, DPF1, DPYSL5, DTL, E2F3, E2F7, ECT2, EFNA3, EFNA4, EME1, ENAH, ENOX1, EPHB3, ERCC6L, ESPL1, ETV5, EXO1, EYA1, EZH2, FAM111B, FAM117B, FAM171A2, FAM216A, FAM217B, FANCA, FANCB, FANCD2, FANCG, FANCI, FAT3, FBXO5, FIMP1, FIRRM, FLVCR1, FOXM1, FRS2, FSD1, FUBP1, GATAD2B, GCSAM, GDF11, GEN1, GINS4, GJC1, GNG4, GPATCH2, GPC2, GPR161, GREB1, GTF3C4, GTSE1, H1-5, H2AC17, H2BC13, H2BC14, H2BC17, H2BC26, HASPIN, HAUS6, HDAC2, HELLS, HJURP, HMCN1, HMGA2, HMGB3, HNRNPA1, HOXA10, HOXA5, HOXA6, HOXA9, HROB, HSF2, IGF2BP2, IGSF9, IKZF4, INTS7, IPO5, IPO9, IRAK1BP1, ITPRIPL1, JAKMIP2, KAT6B, KCNAB3, KCNC1, KCNH8, KCNN1, KCNT2, KCTD17, KDM1A, KDM5B, KIAA1549, KIAA1586, KIF11, KIF14, KIF15, KIF18A, KIF18B, KIF20A, KIF20B, KIF21B, KIF22, KIF24, KIF26B, KIF2A, KIF4A, KIF5A, KIFC1, KLF12, KLHL23, KNTC1, LBX2, LIG3, LIN28B, LIN9, LIPI, LMNB1, LMNB2, LRATD1, LRP6, LRRC49, MAZ, MBNL3, MCM10, MCM2, MCM3, MCM4, MCM6, MCM7, MCM8, MDK, MEOX1, MEX3A, MEX3D, MKI67, MMS22L, MPHOSPH9, MPP2, MPP3, MSH2, MSH6, MTCL3, MTHFD2, MTMR7, MYB, N4BP2, NAP1L1, NASP, NCAPD2, NCAPG, NCAPG2, NCAPH, NEIL3, NEK2, NEMP1, NKAIN1, NKAIN3, NOL4L, NSD2, NT5DC2, NTF4, NTN3, NUCKS1, NUDT11, NUP107, NUP153, NUP155, NUP160, NVL, NXF2B, ORC1, OSR1, PACC1, PARP1, PBRM1, PBX1, PCBP4, PCDH18, PCDHB10, PCDHB6, PCDHB9, PCYT1B, PDS5B, PEG10, PGAP1, PHC1, PHF21B, PHF6, PIBF1, PIMREG, PIP5K1A, PKMYT1, PLK1, PLK4, PLPPR3, PODXL2, POLA1, POLE, POLQ, POMK, POU2F1, PPAT, PRIM1, PRIM2, PRKDC, PRR11, PRR7, PRRC2C, PSIP1, PTPRG, PTPRS, PURG, QSER1, RACGAP1, RAD18, RAD54L, RANBP17, RBFOX2, RBL1, RBM8A, RCC2, RCOR2, REM2, RFC4, RFC5, RFX3, RGS4, RGS7, RMI1, RNFT2, RNGTT, ROBO1, RPRD1A, RPS10-NUDT3, RRM1, RRP15, RTKN2, RTTN, RUMY1, RUMY2, RUMY3, RUMY4, SACK1D, SACS, SALL1, SAMTOR, SBK1, SCAF4, SCML2, SCN5A, SENP1, SET, SGO1, SGO2, SH2D7, SHANK1, SHC4, SINHCAF, SIX4, SKA3, SKP2, SLC25A53, SLC35G1, SLC7A3, SLCO5A1, SLF1, SMARCAD1, SMARCC1, SMARCD1, SMC2, SMC3, SMC4, SNCAIP, SOBP, SOX11, SP4, SP6, SPAG5, SPC25, SPDL1, SPICE1, SPMAP2L, SRPK1, SRSF12, SSTR4, STIL, SUV39H2, SV2A, SYNGAP1, SYT1, TADA1, TAF1A, TAF5, TAGLN3, TCF3, TCP11X2, TEAD2, TEDC2, TET1, TET3, TEX15, TFAP4, TGIF2, THAP2, TICRR, TIMELESS, TLCD3B, TMEFF1, TMEM151B, TMEM209, TMEM35A, TMEM97, TMPO, TMTC4, TNKS, TOP2A, TOPBP1, TP53BP2, TPX2, TRAIP, TRIM24, TRIM33, TRIM43, TRIM46, TRIM59, TRIP13, TRMT11, TROAP, TSPYL4, TTK, TUBB2B, TUT4, UBAP2L, UBE2R2, UBE2S, UCK2, UHRF1, UHRF2, UNC5C, USP49, USP6NL, VANGL2, VASH2, WASF1, WASF3, XKR5, XRCC2, ZBED4, ZBTB26, ZBTB34, ZBTB39, ZBTB8B, ZCCHC18, ZDHHC20, ZFP69B, ZGRF1, ZKSCAN8, ZMYM2, ZMYM4, ZNF124, ZNF273, ZNF280C, ZNF281, ZNF322, ZNF354C, ZNF385C, ZNF391, ZNF462, ZNF496, ZNF519, ZNF532, ZNF606, ZNF649, ZNF660, ZNF667, ZNF670, ZNF677, ZNF678, ZNF695, ZNF724, ZNF726, ZNF730, ZNF793, ZNF8, ZNF93, ZRANB3, ZSCAN12, ZSCAN2

Column: jitc-2022-004797supp002.xlsx-SI_Table_3-SI_Table_3_480_genes_in_MSigDB_Go_DNA_Repair_gene_signature
Genes (471): ABL1, ABRAXAS1, ACTL6A, ACTR5, ACTR8, ALKBH1, ALKBH2, ALKBH3, AP5S1, AP5Z1, APBB1, APEX1, APEX2, APLF, APTX, AQR, ASCC1, ASCC2, ASCC3, ASF1A, ASTE1, ATM, ATP23, ATR, ATRIP, ATRX, ATXN3, BABAM1, BABAM2, BACH1, BARD1, BAZ1B, BCCIP, BLM, BOD1L1, BRCA1, BRCA2, BRCC3, BRIP1, BTG2, CCNH, CCNO, CDC14B, CDC45, CDC5L, CDC7, CDCA5, CDK1, CDK2, CDK7, CDK9, CDKN2D, CEP164, CETN2, CHAF1A, CHAF1B, CHD1L, CHEK1, CHEK2, CHRNA4, CIB1, CINP, CLSPN, COPS2, COPS3, COPS4, COPS5, COPS6, COPS7A, COPS7B, COPS8, CRY2, CSNK1D, CSNK1E, CUL4A, CUL4B, DCLRE1A, DCLRE1B, DCLRE1C, DDB1, DDB2, DDX1, DMAP1, DMC1, DNA2, DTL, DTX3L, EEPD1, EID3, EME1, EME2, EMSY, ENDOV, EP300, EPC2, ERCC1, ERCC2, ERCC3, ERCC4, ERCC5, ERCC6, ERCC6L2, ERCC8, ESCO2, EXD2, EXO1, EXO5, EYA1, EYA2, EYA3, EYA4, FAAP100, FAAP20, FAAP24, FAN1, FANCA, FANCB, FANCC, FANCD2, FANCE, FANCF, FANCG, FANCI, FANCL, FANCM, FBH1, FBXO6, FEN1, FOXM1, FTO, FZR1, GADD45A, GEN1, GGN, GINS2, GINS4, GPS1, GTF2H1, GTF2H2, GTF2H2C, GTF2H2C_2, GTF2H3, GTF2H4, GTF2H5, H2AC25, H2AX, H3-4, H4C1, H4C11, H4C12, H4C13, H4C14, H4C15, H4C16, H4C2, H4C3, H4C4, H4C5, H4C6, H4C8, H4C9, HELQ, HERC2, HINFP, HLTF, HMGA1, HMGA2, HMGB1, HMGB2, HMGN1, HSPA1A, HUS1, HUS1B, HUWE1, IGHMBP2, INIP, INO80, INO80B, INO80C, INO80D, INO80E, INTS3, ISG15, ISY1, JMY, KASH5, KAT5, KDM2A, KDM4D, KIF22, KIN, LIG1, LIG3, LIG4, MAD2L2, MARF1, MBD4, MC1R, MCM8, MCM9, MCRS1, MDC1, MEIOB, MEN1, MGME1, MGMT, MLH1, MLH3, MMS19, MMS22L, MNAT1, MORF4L1, MORF4L2, MPG, MRE11, MSH2, MSH3, MSH4, MSH5, MSH6, MTA1, MTOR, MUS81, MUTYH, NABP1, NABP2, NBN, NCOA6, NEIL1, NEIL2, NEIL3, NFRKB, NHEJ1, NONO, NPLOC4, NPM1, NSD2, NSMCE1, NSMCE2, NSMCE3, NSMCE4A, NTHL1, NUDT1, OGG1, OTUB1, PAGR1, PALB2, PARP1, PARP2, PARP3, PARP4, PARP9, PARPBP, PAXIP1, PAXX, PCLAF, PCNA, PIAS4, PIF1, PMS1, PMS2, PNKP, POLA1, POLB, POLD1, POLD2, POLD3, POLD4, POLE, POLE2, POLG, POLG2, POLH, POLI, POLK, POLL, POLM, POLN, POLQ, POLR2A, POLR2B, POLR2C, POLR2D, POLR2E, POLR2F, POLR2G, POLR2H, POLR2I, POLR2J, POLR2K, POLR2L, PPIE, PPP5C, PRIMPOL, PRKDC, PRMT6, PRPF19, PSMD14, PSME4, PTTG1, RAD1, RAD17, RAD18, RAD21, RAD21L1, RAD23A, RAD23B, RAD50, RAD51, RAD51AP1, RAD51B, RAD51C, RAD51D, RAD52, RAD54B, RAD54L, RAD9A, RAD9B, RBBP8, RBM14, RBX1, RCHY1, REC8, RECQL, RECQL4, RECQL5, REV1, REV3L, RFC1, RFC2, RFC3, RFC4, RFC5, RFWD3, RHNO1, RIF1, RMI1, RMI2, RNASEH2A, RNF111, RNF138, RNF168, RNF8, RPA1, RPA2, RPA3, RPA4, RPAIN, RPS27A, RPS27L, RPS3, RRM2B, RTEL1, RUVBL1, RUVBL2, SETD2, SETMAR, SETX, SFPQ, SFR1, SHPRH, SIRT1, SIRT6, SLC30A9, SLF1, SLF2, SLX1A, SLX1B, SLX4, SMARCA5, SMARCAD1, SMARCB1, SMC1A, SMC3, SMC5, SMC6, SMG1, SMUG1, SPATA22, SPIDR, SPRTN, SSRP1, STUB1, SUMO1, SUMO2, SUMO3, SUPT16H, SWI5, SWSAP1, SYCP1, TAOK1, TAOK3, TCEA1, TDG, TDP1, TDP2, TENT4A, TEX12, TEX15, TFPT, TICRR, TNP1, TONSL, TOP3A, TOPBP1, TP53, TP53BP1, TP73, TREX1, TREX2, TRIM25, TRIM28, TRIP12, TRIP13, TRRAP, TTC5, UBA52, UBA7, UBB, UBC, UBE2A, UBE2B, UBE2D3, UBE2F, UBE2I, UBE2L6, UBE2N, UBE2NL, UBE2T, UBE2U, UBE2V1, UBE2V2, UBE2W, UBR5, UCHL5, UFD1, UHRF1, UIMC1, UNG, UPF1, USP1, USP10, USP28, USP3, USP43, USP45, USP47, USP7, UVRAG, UVSSA, VCP, WDR33, WDR48, WRN, WRNIP1, XAB2, XPA, XPC, XRCC1, XRCC2, XRCC3, XRCC4, XRCC5, XRCC6, YY1, ZBTB1, ZBTB32, ZFYVE26, ZNF830, ZRANB3, ZSWIM7

Column: jitc-2022-004797supp002.xlsx-SI_Table_4-SI_Table_4_50_genes_in_DNA_repair_score
Genes (50): ACTL6A, BLM, BRCA1, BRCA2, BRIP1, CDCA5, CDK2, CHAF1A, CLSPN, DNA2, DTL, EME1, EXO1, EYA1, FANCA, FANCB, FANCD2, FANCG, FANCI, FOXM1, GEN1, GINS4, HMGA2, KIF22, LIG3, MCM8, MMS22L, MSH2, MSH6, NEIL3, NSD2, PARP1, POLA1, POLE, POLQ, PRKDC, RAD18, RAD54L, RFC4, RFC5, RMI1, SLF1, SMARCAD1, SMC3, TEX15, TOPBP1, TRIP13, UHRF1, XRCC2, ZRANB3
